Paper: PMC11875787
Source: Rummagene, which extracts columns of genes from supplementary tables. Genes are given as human symbols even where the study used another organism, and not in the table's order.

Column: CAS-116-698-s002.pdf-0-BD_RhapsodyTM_Onco-BC_panel
Genes (30): ABCB1, ABCG2, ACTA2, ACTR3B, ADAM23, AIMP1, AKR1C1, AKT1, ALCAM, ALDH1A1, ANGPT1, ANLN, APC, AR, AREG, ARG1, ARG2, ATM, AXIN2, AZU1, BAD, BAX, BBC3, BCL2, BCL2L11, BCL6, BIRC5, BLVRA, BMP1, BPI

Column: CAS-116-698-s002.pdf-0-BD_RhapsodyTM_Onco-BC_panel_1
Genes (30): CD19, CD24, CD244, CD247, CD27, CD274, CD28, CD38, CD3D, CD3E, CD3G, CD4, CD40, CD40LG, CD44, CD46, CD69, CD74, CD79A, CD79B, CD80, CD86, CD8A, CDC20, CDC6, CDC7, CDCA7, CDCP1, CDH1, CDH13

Column: CAS-116-698-s002.pdf-0-Unnamed_0
Genes (30): CXCL12, CXCL14, CXCL16, CXCL8, CXCR1, CXCR3, CXCR4, CXXC5, DCK, DCN, DEFA3, DEFA4, DIABLO, DKK1, DTL, EBF4, EDNRA, EGF, EGFR, EGLN1, ELANE, ENG, EOMES, EPCAM, EPHA6, ERBB2, ERBB3, ERBB4, ESM1, ESR1

Column: CAS-116-698-s002.pdf-0-Unnamed_1
Genes (21): HAVCR2, HIC1, HIF1A, HLA-A, HLA-DQA1, HLA-DQB1, HLA-DRA, HLA-DRB1, HPRT1, HRAS, ICOS, ICOSLG, ID1, IFNG, IFNGR1, IGF1, IGF1R, IGFBP3, IGFBP5, IGFBP7, PLAAT1

Column: CAS-116-698-s002.pdf-0-Unnamed_2
Genes (29): KRAS, KRT14, KRT17, KRT18, KRT19, KRT5, KRT72, KRT8, KRT81, LAG3, LAMP1, LCK, LGALS1, LGALS3, LGALS9, LIN9, LPCAT1, LTA, LTB, LYZ, MAP2K4, MAPK1, MAPK3, MAPK8, MAPT, MCM6, MDM2, MELK, MGMT

Column: CAS-116-698-s002.pdf-0-Unnamed_3
Genes (30): PDGFA, PDGFB, PDGFRA, PDGFRB, PGR, PHGDH, PITRM1, PLAU, POU5F1, PPP2R2A, PRC1, PRDM2, PRF1, PROM1, PTEN, PTGDS, PTGS2, PTPRC, PTTG1, PVR, PYCARD, QSOX2, RAB7A, RARA, RARB, RASSF1, RB1, RECQL5, RFC4, RHOB

Column: CAS-116-698-s002.pdf-0-Unnamed_4
Genes (29): SPHK1, SRC, STAT1, STAT4, STAT5A, STAT6, STK32B, TCF4, TCL1A, TCTN1, TFF3, TGFB1, TGFB3, THBS1, THY1, TIGIT, TLR1, TMEM45B, TNF, TNFRSF14, TNFRSF18, TNFRSF1A, TNFRSF4, TNFRSF9, TNFSF13, TNFSF13B, TNFSF4, TNFSF9, TP73

Column: CAS-116-698-s002.pdf-0-Unnamed_6
Genes (28): ADGRG1, AKR1C3, ARHGAP22, BCL11A, BEX3, CD34, CDK6, CPXM1, CRHBP, DNMT3B, DPYSL3, ELK3, EMP1, GUCY1A1, HOXA5, HOXB2, HOXB3, LAPTM4B, MMRN1, MYO5C, NYNRIN, PRKCH, SLC25A36, SMIM24, SOCS2, TMEM38B, ZBTB46, ZNF165

Column: CAS-116-698-s002.pdf-2-BRCA1
Genes (26): C1QA, C1QB, C1QC, C1S, C4A, CA12, CASP3, CASP5, CAV1, CCL3, CCL4, CCL5, CCNA1, CCNB1, CCND1, CCND2, CCNE1, CCNE2, CCR2, CCR4, CCR5, CCR6, CCR7, CD14, CD163, VSIR

Column: CAS-116-698-s002.pdf-2-CDH3
Genes (26): CDH6, CDK2, CDKN1A, CDKN1C, CDKN2A, CDKN2B, CENPA, CENPF, CEP55, CIITA, CLDN3, CLDN4, CLDN7, COL1A1, COL1A2, COL2A1, COL3A1, COL9A1, CSF1, CST6, CTLA4, CTNNB1, CTSD, CTSG, CTSW, CX3CR1

Column: CAS-116-698-s002.pdf-2-EVL
Genes (26): FAP, FBLN1, FCGR3A, FCRLA, FGF18, FGFR4, FLT1, FN1, FOXA1, FOXC1, FOXO1, FOXP3, FYB1, GAPDH, GATA3, GLI1, GNLY, GPNMB, GPR160, GRB7, GSTP1, GZMA, GZMB, GZMH, GZMK, GZMM

Column: CAS-116-698-s002.pdf-2-IGLC3
Genes (26): IKZF2, IL12A, IL13, IL17F, IL18, IL1B, IL1RN, IL2, IL21, IL22, IL2RA, IL4, IL5, IL6, IL7R, IRF4, ITGA6, ITGAE, ITGAX, ITGB1, ITGB2, JCHAIN, JUN, KDR, KIF2C, KIT

Column: CAS-116-698-s002.pdf-2-MIA
Genes (25): MKI67, MLH1, MLPH, MME, MMP11, MMP2, MMP9, MPO, MTAP, MTDH, MUC1, MYB, MYBL2, MYC, NAT1, NCAM1, NDC80, NKG7, NME1, NOTCH1, NR3C1, NRG1, NUF2, NUSAP1, PDCD1

Column: CAS-116-698-s002.pdf-2-RNASE2
Genes (26): RNASE3, RNASE4, RNASE6, ROS1, RRM2, RUNDC1, RUNX3, S100A4, S100A8, S100A9, S1PR1, SCUBE2, SELE, SELL, SELP, SERPINE1, SFN, SFRP1, SFRP4, SLC2A3, SLC39A6, SLIT2, SNAI2, SOX2, SPARCL1, SPDEF

Column: CAS-116-698-s002.pdf-2-TRAC
Genes (14): CCN4, FGFRL1, TSLP, TSPYL5, TWIST1, TYMS, UBE2C, UBE2T, VCAM1, VEGFA, VIM, VWF, XBP1, ZAP70

Column: CAS-116-698-s002.pdf-2-BAALC
Genes (17): ADGRG6, CD99, CTNND1, ERG, FLT3, HCK, LEF1, MEIS1, PLSCR4, PPP1R16B, RBPMS, SMAD4, SMARCA1, SPINK2, TCEAL9, TFPI, YES1

Column: CAS-116-698-s002.pdf-3-BRCA1
Genes (12): C1QA, C1QB, C1QC, C1S, C4A, CA12, CASP3, CASP5, CAV1, CCL3, CCL4, VSIR

Column: CAS-116-698-s002.pdf-3-CDH3
Genes (12): CDH6, CDK2, CDKN1A, CDKN1C, CDKN2A, CDKN2B, CENPA, CENPF, CEP55, CIITA, CLDN3, CLDN4

Column: CAS-116-698-s002.pdf-3-EVL
Genes (12): FAP, FBLN1, FCGR3A, FCRLA, FGF18, FGFR4, FLT1, FN1, FOXA1, FOXC1, FOXO1, FOXP3

Column: CAS-116-698-s002.pdf-3-IGLC3
Genes (12): IKZF2, IL12A, IL13, IL17F, IL18, IL1B, IL1RN, IL2, IL21, IL22, IL2RA, IL4

Column: CAS-116-698-s002.pdf-3-MIA
Genes (12): MKI67, MLH1, MLPH, MME, MMP11, MMP2, MMP9, MPO, MTAP, MTDH, MUC1, MYB

Column: CAS-116-698-s002.pdf-3-RNASE2
Genes (12): RNASE3, RNASE4, RNASE6, ROS1, RRM2, RUNDC1, RUNX3, S100A4, S100A8, S100A9, S1PR1, SCUBE2

Column: CAS-116-698-s002.pdf-3-TRAC
Genes (10): TSLP, TSPYL5, TWIST1, TYMS, UBE2C, UBE2T, VCAM1, VEGFA, VIM, VWF

Column: CAS-116-698-s002.pdf-3-BAALC
Genes (12): ADGRG6, ERG, FLT3, MEIS1, PLSCR4, PPP1R16B, RBPMS, SMARCA1, SPINK2, TCEAL9, TFPI, YES1

Column: CAS-116-698-s002.pdf-5-Unnamed_2
Genes (12): AREG, CD69, CD74, CDKN1A, CRHBP, CXCL8, CXCR4, JCHAIN, PROM1, RNASE2, SELL, VIM

Column: CAS-116-698-s002.pdf-5-Unnamed_6
Genes (39): AIMP1, ALDH1A1, BIRC5, BLVRA, CASP3, CCNB1, CCNE1, CD3D, CD3E, CDC20, CDCA7, CDK2, CDK6, CXCL8, CXCR4, DCK, GAPDH, HLA-A, HPRT1, ITGB1, LGALS1, MCM6, MPO, MTDH, MYB, MYBL2, MYC, NME1, NUSAP1, PRC1, PTTG1, RFC4, RNASE2, RRM2, S100A4, S1PR1, TYMS, UBE2C, UBE2T

Column: CAS-116-698-s002.pdf-6-TYMS
Genes (24): ALDH1A1, BEX3, BLVRA, CD46, CDCA7, CDK6, DCK, GAPDH, HPRT1, ITGB1, LAMP1, MLH1, MTDH, MYB, NME1, PITRM1, PPP2R2A, PTTG1, RAB7A, RFC4, RRM2, S100A4, SLC25A36, STAT5A

Column: CAS-116-698-s002.pdf-7-Unnamed_6
Genes (19): AKR1C3, ALDH1A1, BIRC5, BLVRA, CCNB1, CDCA7, CDK6, EPCAM, GAPDH, HPRT1, ITGB1, LGALS3, MYB, MYC, NME1, NUSAP1, PTTG1, S100A4, TYMS
